Paper: PMC4425669
Gene lists read by software from the paper's tables and supplementary files (Rummagene). Names were converted to human gene symbols, whatever the organism studied; row order is not kept.

Column: pone.0124583.pdf-2-GAPDH
Genes (7): CEBPA, EIF3E, ENPP6, FADS2, LAMB3, LONP2, MYL12B
